Paper: PMC5187424
Gene lists read by software from the paper's tables and supplementary files (Rummagene). Names were converted to human gene symbols, whatever the organism studied; row order is not kept.

Column: ncomms13840.nxml--Gene
Caption: genes containing rare disruptive mutations which segregated with TGCT in at least two families (**Table 1**)  Genes with rare MAF<1% disruptive mutations segregating in two or more familial TGCT pedigreesDNAAF1ACSM1TSNAXIP1C1orf186KIAA1586ABCA10PIK3C2GC1orf168RRP15MUC4OR6K2KRTAP1-1ABCC12CALML4
Genes (14): ABCA10, ABCC12, ACSM1, CALML4, DNAAF1, FYB2, KIAA1586, KRTAP1-1, MUC4, OR6K2, PIK3C2G, RHEX, RRP15, TSNAXIP1
